Paper: PMC8087838
Gene lists read by software from the paper's tables and supplementary files (Rummagene). Names were converted to human gene symbols, whatever the organism studied; row order is not kept.

Column: 41598_2021_88878_MOESM1_ESM.xlsx-DEG-Unnamed_5
Caption: 0.1, fold change > 2 between the BRSV challenged and control calves (Supplementary Table **S1**)  Supplementary Information
Genes (214): TMEM255A ITGB4 ARMH4 IFIT2 LY6E LRRC71 IL12B MT2A LRATD1 MME CPA5 ZBTB42 C4A NUPR1 PLXNA2 ADM DHX58 CMPK2 CPA4 CCL8 IL1R2 BMP4 AGRN SASH1 ITGB5 RIGI DNAH11 C1R FRMD4A MAPK13 NHERF4 FAR2 FLT3 SLAMF8 TDRD9 PML FILIP1L ABCC3 OLFML3 IFIT5 SCN4B DECR2 FOLR2 H2AC6 MS4A2 ATP8B4 S100A7 AGBL3 IFITM5 DRAM1 SIGLEC1 VNN2 SDSL DAB2 ASGR2 IL27 PGBD5 OCLN ID1 RNF149 RSAD2 MIF GPR146 IRF7 OBSL1 CXCL10 MRC2 IL17RD CBLN3 SYN1 DNASE1L3 HERC6 STAG3 GATA2 MEGF9 SLC16A12 IFI44L TGFA SLCO2B1 UGT8 CD274 CDH1 COL5A1 FBXL18 MICAL2 SULF2 HHLA2 ZNFX1 SLC39A2 HMGB3 FOXS1 KREMEN1 CPB2 GBP4 KLF16 SOWAHD QPCT USP18 RAB7B VNN1 COX7A1 IFI27 RTP4 CD209 MYO5C TPPP3 ADRB3 MT-CYB HLX AKR1C4 C2 KRT23 UBA7 CXCL8 PLAC8 HPGD AFF2 CYP4F2 PSMF1 MX1 RUNDC3B EVA1B IFIH1 FCAR PI16 IFITM3 P2RY2 GNB1L EMB BATF2 RRAGD CALHM6 TNFSF13B GRHL1 STON2 MX2 ZBP1 CA12 COL1A2 CLEC7A HES4 HERC5 EPHX1 KIF5C IGDCC3 COL1A1 MMP9 UBE2L6 ADAMDEC1 PLEKHF1 MXRA5 IFI44 PRF1 TRMT61A SLC4A3 EPHX2 TREX1 PTPRO FBN1 PARP10 TOR4A RASAL1 P2RY6 CLEC10A ISG20 OSCAR MT-ND4L FST NLRP13 ASZ1 PGA5 MZT2B ROR2 THRB SLC35E4 STOML1 IFI6 XAF1 CSF1 IQCN TARM1 FN1 EIF2AK2 TRPM6 NECTIN2 GZMA ISG15 TGM3 FCGR3A ADAM28 FCRL3 P2RY12 MAFK NKG7 COL14A1 TUB CCDC146 ZNF628 GZMB THBS1 DGKG SORD MT-ND5 BCL2L15 ORAI2 GPX3 BMX BPI KCNJ2 EPSTI1 CPNE9 GBP5 PIGR OAS2
